Paper: PMC10119449
Source: Rummagene, which extracts columns of genes from supplementary tables. Genes are given as human symbols even where the study used another organism, and not in the table's order.

Column: jast-65-2-401.nxml--Gene_name
Caption: iTRAQ. The entry names were obtained from UniProtKB for all of the proteins, and **Table 1**  A list of proteins with increased expression levels in fresh and frozen-thawed boar spermatozoaFN1HSP90AA1AQN-1AWNMAN2B2PSP-IAQN-3SPRBN2614_LOCUS10COX5AMFGE8ZPBPNCOA1GSTM3AQP7SPACA1ABHD10Cox6a1C1orf56ACEDYNLL2ENO1NDUFA10SPAM-1CCT4RAB2ACOX7A2AK1LC8UQCRQLOC102158372ATP5F1BCLUPKDREJATP5F1AHADHBHADHENSSSCG00000022810ZANSPAG6CALM2PRKACANDUFA5
Genes (34): ABHD10, ACE, AK1, AQP7, ATP5F1A, ATP5F1B, C1orf56, CALM2, CCT4, CLU, COX5A, COX7A2, DYNLL1, DYNLL2, ENO1, FN1, GSTM3, HADH, HADHB, HSP90AA1, MAN2B2, MFGE8, NCOA1, NDUFA10, NDUFA5, PKDREJ, PRKACA, RAB2A, SPACA1, SPAG6, SPR, UQCRQ, ZAN, ZPBP
